Source: Rummagene, which extracts columns of genes from supplementary tables. Genes are given as human symbols even where the study used another organism, and not in the table's order.

Genes (14): ACAA1 ACADL ACADM ACOX1 CPT1A CPT2 NR1H3 PLTP PPARA PPARG RXRA RXRB RXRG SCP2
Column: 13148_2025_1974_MOESM1_ESM.xlsx-Table_S1-Table_S1_PCR_and_sequencing_primers_used_in_the_bisulfite_amplicon_sequencing_BSAS; 13148_2025_1974_MOESM1_ESM.xlsx-Table_S5-Table_S5_Correlation_coefficients_between_average_methylation_levels_of_each_gene_and_the_methylation_levels_of_each_CpG_site_of_the_given_gene

Paper: PMC12495655
